Source: Rummagene, which extracts columns of genes from supplementary tables. Genes are given as human symbols even where the study used another organism, and not in the table's order.

Genes (606): CP, BEND4, GPR171, FCRL3, RAB2A, SFMBT2, CLEC2D, ICAM3, FAM107B, STK26, HOXB7, CXCL9, LPXN, KLRF1, LST1, IFITM1, RNASE6, PCOLCE2, PPP1R16B, CST7, FCRL5, CD79A, PSMB9, TMEM156, CLEC1A, IL32, VASH2, ANKRD55, TFPI2, RSPO3, SENP1, CTHRC1, RPS2, HS3ST2, NKG7, CCL2, GPSM3, SEC63, LY86, TNFSF13B, STK17B, CCN4, DEPDC1B, FABP4, RGS18, ICOS, MS4A6A, CORO1A, BIN2, PLCG2, CCL19, PLA1A, PTGDS, IKZF1, PTPRC, CDK5R1, DOCK2, XCL1, ATP8B4, TMEM131L, IGFL2, APBB1IP, UGCG, JAK2, LCP2, SH2D1A, FGD3, KBTBD8, FAM78A, LBR, GIMAP4, AGTR1, LPAR1, HOXA5, ARHGAP45, GPR65, CAMK4, CETP, ANKRD22, SLAMF1, MT-ND6, HLA-DQB1, MFAP5, SAMD3, PIK3CG, HLA-DPA1, CTSS, SCUBE2, CD1E, CD37, KLF12, KCTD12, BTN3A2, MEOX1, APPL1, HLA-DMB, RASSF5, SEMA3C, RUNX3, EBF3, HS3ST3A1, GZMB, DDR2, BACH2, FLT3, CD72, GAPT, IRF4, CCN5, MFNG, CD5, NPY1R, COL11A1, RASGRP2, ARHGDIB, SHISAL2A, ITGAL, SHOX2, CD96, IL33, HSF2, IDO1, CILP, RNF125, NLRC3, JAK3, PKIB, HAVCR2, CD28, GMFG, RAB30, SLC22A25, CD52, SLC16A7, CYP26A1, GP1BA, GDI2, ATXN1, LIFR, RAB37, PNOC, C16orf54, TXK, CTSK, SLA, RAB33A, HOXB2, STAP1, SAMSN1, APOD, BUB3, HOXC10, DENND1C, NUP210, DOCK8, SLC22A3, ANKRD12, TNFAIP3, ABCB4, SP100, CLEC10A, FCMR, MICB, DOCK10, CSF2RB, HOXB3, RASGRP1, TXNIP, CD5L, HS3ST3B1, GCSAM, TGFBR2, PRKAR2B, TRAF3IP3, RASSF2, BANK1, CR2, TNFRSF17, SAMHD1, PSAP, GPR155, PIP4K2A, IFI16, CDCA7, LAMP5, PNN, GIMAP5, TNFSF10, ARHGAP30, SP140, SIDT1, VNN2, HLA-DQA1, GFPT2, IL21R, PSTPIP2, CASP4, IL6R, CD300LG, LAT2, CRACD, SLC6A20, SLC7A6, CYSLTR1, BCL11A, MCOLN2, OLFM1, ADRA2A, FOXN2, ARHGAP15, S100B, SLC8A1, SUGCT, DCN, BTG1, KCNA5, ITK, MRGPRF, SBSPON, TNFAIP8, ADIPOQ, CD247, KLRK1, SVEP1, CEP85L, WIPF1, HLA-F, HLA-DRA, TESPA1, CR1, TMEM119, ADH1B, CXCL13, IRAG2, UBASH3B, RASA2, PAG1, CXCR5, FBLN1, RAB8B, SCML4, MTHFD2, PTPRCAP, OSMR, RALGPS2, CD69, TFEC, IL10RA, GIMAP1, SERPINF1, TIPE2, SLFN5, SH2D2A, HLA-DPB1, PDE3B, ZAP70, JAML, C1orf174, DCANP1, STAMBPL1, SKAP1, GTSF1, FCER2, PLCXD3, TOX, BCL11B, CASP1, LAMP3, IPCEF1, ARHGEF6, RHOH, ADAM28, ATP6V0D2, ETS1, TCL1A, LAX1, CCDC178, TTC39C, DAPP1, SPIB, HCLS1, ESYT2, NCF4, MZB1, TRERF1, GIMAP2, CDC42EP3, NCOR2, SRGN, IL2RB, BLK, LSAMP, GNG2, CNTN1, POU2AF1, GZMK, CLDN11, DPEP2, SLCO4C1, ATM, CD86, TIMD4, RABGAP1L, SULF1, SYNE3, JCHAIN, PIK3CD, TMEM176B, LRRC15, MAD2L1, STYX, MPEG1, PSAT1, CYTIP, EAF2, GM2A, EBF1, GIMAP6, TFPI, CD27, CCL21, GPNMB, LCK, MYH11, KLRG1, CYTL1, FOXF1, DNASE1L3, TFRC, HVCN1, PDE7A, CCL5, ADAM17, POU2F2, CCR6, UBASH3A, LILRA4, HPGD, ACKR1, LSP1, VPREB3, M1AP, ACE2, CD3G, FCRLA, CD1C, STEAP1, USP53, COL12A1, METTL8, CD84, ITPRID2, AIM2, CD160, EXOC5, SLC16A14, MOXD1, IRF8, NFATC1, ALPK2, HLA-G, DGKA, LTB, P2RX5, RARRES1, LGALS2, SPON1, RERG, PLA2G2D, RBP5, HOXC9, PLCL2, TRAT1, TNFSF8, ARL4C, PRF1, PID1, ANKRD29, ANKRD44, SIRPG, HLA-DOB, CD180, SEMA4D, SP140L, EVI2B, TDO2, TLR7, GZMA, GREM1, FDCSP, NIN, BIRC3, P2RY12, LYZ, EPB41L3, DHRS9, CELF2, PLAC8, P2RY14, ADAM12, STEAP2, CD48, VCAM1, VWF, THEMIS, SP110, STK38, CD79B, SERPINB9, INPP4B, PTPN22, SHMT2, FLI1, HOXC6, FCRL1, FOXG1, PLEKHF2, P2RY8, CRLF3, PHTF2, MBNL1, MRPS10, FGD2, NPL, VAV1, NLRC5, TNFSF4, CDC42SE2, ABCB1, AOX1, LY9, SMAP2, PIK3AP1, NLGN4X, TIGIT, HLA-DRB4, GIMAP7, MMP9, GEM, RCSD1, FCGR2C, SLC2A5, CD6, PIP5K1B, SLAMF7, GAS1, SNX20, RESF1, GPR82, TRAM1, IL1R1, HLA-DMA, PASK, PAPSS2, BTLA, ABCF2, CALHM6, TAGAP, ATP2A3, RGS13, IL2RG, FIBIN, MYO1G, PTPN7, ARHGAP9, TSPAN8, KYNU, KMO, AP1AR, LAPTM5, NCOA3, RUBCNL, CD19, FCER1A, TRAF5, SLC25A30, TAF4B, C1orf162, PARVG, STK10, CCDC69, IL12RB1, SIKE1, PRKACB, CLDN16, FAM76B, CD53, GPR18, KLRB1, ST6GAL1, MARF1, MX2, FCGR2B, CRTAM, P2RY10, ZNF831, RAC2, SELP, SLC9D1, MPZL1, ANK2, EVI2A, AKR1B1, GLIPR1, PLEK, IL7R, NIBAN3, SSH2, C1R, CKAP2, GPR183, PAPPA, IGL, ACAP1, IL16, CD7, DCK, CD2, EOMES, FYB1, ADAMDEC1, SCML1, PRKCB, DCLK1, CHL1, MFAP4, SLC16A1, TATDN3, KLHL6, PARP15, CD3E, CD8A, DDIT4, FMO2, TEC, EIF2S3, STK4, STK17A, CIITA, PDCD1LG2, ADGRG6, OPCML, MGAT4A, PYHIN1, RIPOR2, GPR132, TSHZ2, TAP2, SIGLEC10, ARL11, C7, FCRL2, FGL2, PVRIG, NXPE3, CD3D, TWIST2, ADAM19, MS4A1, MYB, CCR7, IL7, LEF1, EPB41, BTK, CXCL12, GFRA1, PI15, TLR10, CCR2, FUT9, TNFRSF9, ITGA4, CHRDL1, OGFRL1, INPP5D, KLRD1, ARHGAP25, C11orf21, GBP5, C1S, SKAP2, AFF3, ANXA2R, TNFSF11, TGFBR3, CXCR4, SASH3, TMEM163, CTLA4, COL10A1, PAX5, SLAMF6, PIK3R5, SIT1, PDGFRA, WDFY4, SYNPO2, ACTR2, CD300A, SACS, SELL, HLA-DOA, LPIN1, LMO3, LCP1
Column: bjc2014665x7.xls-METAvsPTC_UpInMETA-SYMBOL
Caption: Click here for additional data file

Genes (13): NMB, PTPRG, LIPG, UACA, FBXL20, ARSD, DUOX2, SALL1, NALF2, OBSL1, EFCAB13, SOX9, APOL6
Column: bjc2014665x7.xls-METAvsPTC_DownInMETA-SYMBOL
Caption: Click here for additional data file

Genes (361): HSD11B1, CILP, MOXD1, KIF5B, CHRDL1, SELP, EXOC6B, MEGF9, PI15, MGP, SLC11A2, CTHRC1, INSR, NMNAT2, FGF2, TM6SF1, SLC38A5, KCNAB1, RBBP9, MSI2, MMP3, CYP26A1, CAMK2N1, ENTPD3, NRP2, ATP1B1, THBS1, FCER1A, TNFSF4, SPTSSA, SUGCT, IVL, APOD, CLDN11, NOSTRIN, PRSS23, MT-ND6, ADAM9, CLTRN, NCKAP1, CRACD, CRIM1, DCBLD2, MPZL2, MS4A1, GAS1, ATP6V1B2, FAM76B, PCSK2, RBSN, FST, ACE2, PLCB4, ALDH1A3, VTCN1, PKIB, VWF, SYTL5, EPDR1, YAP1, SSX3, FGD4, SFTPB, AOX1, XPR1, ATP11A, CTSS, ELOVL7, FAM20A, ITIH5, SYNPO2, SLC34A2, MMP28, ENC1, COL11A1, SLC22A25, TMEM163, CD1E, PAPSS2, SHC3, SFTA2, PLAU, COL12A1, EPCAM, SLC28A3, B3GALNT1, SULT1C2, CLEC5A, MMP13, MYH11, SNX13, TBL1XR1, FAP, ADGRF1, CLDN12, FCGR2B, TMEM144, HMGA2, EHF, ARHGAP18, ANKRD29, ST6GALNAC5, CCPG1, PAPPA, ITGB1, COL5A2, AIFM2, CDO1, SPATA18, PDZK1IP1, SGMS2, SSX1, ANKRD12, THBS2, NTN4, SEMA3C, CLIC5, GLCE, TCN2, STEAP2, KANK1, RAB2A, CD9, CDH1, RRM2B, C6orf132, ANGPTL2, MCOLN3, IGSF3, COL10A1, MT1X, ITGB6, TUSC3, FBLN1, HTRA4, FNIP2, MDM2, PTPRG, HDGFL3, STEAP4, MFAP5, ANXA2, PON2, TSPAN8, PDGFC, FLRT3, PRKCI, COL8A1, PGM1, MMP16, CFI, DNM3, ANOS1, RAB7B, LOX, FAT1, MITF, NPNT, ADH1B, SORBS1, RARRES1, HOPX, TM4SF1, SLC6A20, USP53, WFDC1, ROR2, LAMA2, ACKR1, SLC30A2, SFRP4, CTNNB1, ZNRF3, LRATD1, MACROD2, DSP, FDCSP, HK2, HOXB3, LMO3, CD59, SERPINA1, CCN5, HOXA5, KDELR3, SVIL, ELOVL2, PTGR1, KCNT2, SCEL, CORIN, CTSB, C1orf116, EVA1A, SIX1, FBN1, SPON1, MLPH, TMEFF1, SLC16A14, CCL19, PLA2G2A, PLN, RRAGD, ADSS1, EPYC, SLCO4C1, CLIP4, CPD, GNAQ, ANKRD22, ZNF501, COL14A1, IGSF1, SULF1, PDE1A, SH3D19, RERG, MUC1, AGTR1, SLC6A6, FN1, PBRM1, PALLD, LIMA1, KCTD12, SGCB, SNTB1, SBSPON, M1AP, PLPPR4, LACTB2, IL1R1, SLC30A1, SLC9D1, TSPAN1, PGAP1, ADIRF, PDE5A, FUT9, GPATCH2L, CST6, MTHFD1L, CPNE4, ATG4A, DDR2, FER, SLC16A9, PROSER2, KCNJ16, TSHZ2, MET, GPX8, NEDD9, BICC1, FIBIN, CDC42EP3, CRYBG3, TACC2, CLDN1, ASAH1, PARD3, SIX4, CELF2, HOXC6, RHOBTB3, SCARB2, CCDC178, TSPAN2, MPZL1, NUPR1, NANOS1, FOXG1, KCNJ2, TANC1, KLK7, CCN4, GFPT2, ARSB, HLA-DMB, IGFL2, DST, FMO2, ENDOD1, OLAH, KRT19, CFB, AJUBA, LMAN1, IL13RA1, ADK, MGST1, ATP6V0D2, LSAMP, COL16A1, ZNF608, LRCH2, ADGRF5, GDF15, NT5E, ENPP5, HRCT1, LAMP5, STEAP1, S100B, RAPH1, PSAP, AGA, HS6ST2, NPY1R, GAL3ST3, CSRNP3, MXRA5, LRRC15, RBMS2, C7, CFH, ITPRID2, SAMD4A, EDNRA, TGFBR3, CNN3, KIAA1217, SORT1, C19orf33, VGLL1, SLC20A2, GPNMB, PGR, WWTR1, AHNAK2, RAB23, PLA1A, CTSK, AQP1, OPCML, CAV2, OSBPL1A, SOCS6, ADAM12, FRMD5, CXCL13, ZMAT3, EPHA4, SEC63, FCHO2, CLDN16, REEP3, SYNPR, PTPRC, PTCHD4, ID1, OSMR, SHOX2, KLRD1, EVI5, CTSE, DCN, ITGB5, MRAS, EPB41L3
Column: bjc2014665x7.xls-METAvsPTC_ADJUSTED_UpInMETA-SYMBOL
Caption: Click here for additional data file

Genes (15): NTS, MAB21L2, NPIPB3, CLEC4M, CLEC4G, CD79A, RGS13, APOL6, ARHGEF7, HSPD1, IKZF1, NMB, PROX1, UACA, PTPRG
Column: bjc2014665x7.xls-METAvsPTC_ADJUSTED_DownInMETA-SYMBOL
Caption: Click here for additional data file

Genes (94): SLPI, NUCKS1, RIF1, CCND1, RBBP6, TMTC2, FLT1, TP63, CCDC47, TRAF4, RGS5, PDE7B, DNAH3, CLK4, HMBOX1, EML2, DPP10, IGFBP5, RSRC1, IRX2, GSTT1, RASEF, ARHGEF7, TM4SF1, RECK, OSBPL8, CAPS, AP2B1, ESM1, UBE2W, HPCAL4, TAF15, PEG10, PLA2G5, ACOX1, ACTR2, MEX3D, OPHN1, ARSD, RPS6KA3, CCL18, APP, PHEX, DDX6, CYSLTR2, ESCO1, GNG12, ORMDL3, PPP1R9A, ZCCHC12, CYS1, RPS26, PHLDA1, SRSF11, SPOCK1, FLRT3, FUS, BMP7, MACROD2, LAMP1, CDC42BPA, PTP4A1, AFF4, TPRG1, NALF2, PURB, SCD5, COL4A1, FOXO1, HACD2, FBXW11, PDE5A, TBL1XR1, LPL, RASD1, RORA, CLIP1, RRBP1, GPD2, CCDC186, CHD9, NIPBL, ZMAT3, MMP14, DPP4, NMU, HIVEP2, PXDN, IGFBP3, ZBED6, TMEM87A, DLST, SH3GL3, TCERG1L
Column: bjc2014665x7.xls-N0vsN1_PTC_UpInN1-SYMBOL
Caption: Click here for additional data file

Genes (568): IRF6, HMGA2, BAG5, SCYL2, DMD, JADE1, ULK4, CERT1, LOX, MAP3K1, KLHL27, NRIP1, CANX, HACD2, DGKI, TNFRSF11B, SYT14, DIRAS3, CXADR, TGFB2, AKT3, FBXW11, UBE2H, ZNF880, SLC25A37, KDM5A, ZNF430, ATF2, MBTD1, TJP1, CDH6, ZBTB10, RHOJ, MSI2, BLZF1, COG3, PDE5A, CDH2, ATP13A4, ATP8B1, OCLN, ITGA2, SNAP23, PPM1A, TPD52, LIMCH1, GXYLT1, SH3GL2, MAP2, SLC4A4, BMAL1, EPB41L5, ZNF638, RRAS2, ZNF655, PSPH, CUL5, GNAI1, MYH10, REEP3, TMOD3, MET, LAMP1, PNRC2, MPZL2, HACD3, RNASEH1, GABRB2, SPEN, F2RL1, SENP7, PRKAR1A, TFAM, FCF1, FNIP1, SLAIN2, CHD9, TMCC3, FXR1, SOCS2, SPRING1, HSP90B1, SFTPB, HECTD1, ATOH8, ARHGAP5, BHLHE41, MIB1, SLC14A1, NFIB, FAM171B, SCD5, ITGB6, DNAJA4, MOB1A, DPP4, GNG12, KLHDC8A, THSD4, TRIQK, PRR15, DST, MBNL2, GTF2I, TMED2, KIF5C, TACSTD2, PBRM1, GALNT7, ADGRF5, SNX16, IL1R1, WNK3, TRAK2, CAMK2N1, ESYT2, NIPBL, TIPRL, EMSY, GOLGA8A, KPNA5, IL13RA2, FLT1, TOR1AIP1, NCOA2, XPR1, C5orf24, SLC30A5, EMP1, METTL16, REEP1, RETSAT, PAFAH1B1, CD55, THAP6, EPAS1, SNX25, UTP23, SLC39A10, HIPK3, SPIN1, B4GALT6, COL3A1, PPP2CA, UGGT2, HSPD1, CITED1, ENSA, MINDY2, YTHDF3, NUCKS1, DPYSL3, TWF1, SH3GL3, PICALM, RASSF8, ITPRID2, HS6ST2, TM4SF1, FUS, CPXM1, LMBR1, ZNF518B, ARFGEF2, NFAT5, PPP1R3B, MDFIC, CNIH4, PROX1, CYP51A1, GCLC, ATXN7L3B, SCAMP1, PLAG1, RIOX2, PDLIM3, SCEL, VPS35, SEMA3D, PLCB4, PPP4R3B, MAP1B, YPEL2, PPFIBP1, ANP32A, SCRN3, PARD6B, PHLDA1, BCHE, RAD23B, KCNIP4, ABCD3, GCNT1, NUDT21, TES, TMEM33, TRIB1, DBT, ARHGAP36, CCDC186, CPEB4, ABHD5, CBX5, RCHY1, ARIH1, HIRA, PRSS23, NCKAP1, SYTL5, BICD1, PCSK2, SLC7A11, MAL2, SEMA6D, APOOL, BRMS1L, SMN1, PRRG1, KIAA1217, KRT19, DCUN1D1, TIPARP, PTBP2, DYNC2H1, CALD1, MFAP3, LIFR, TSLIG3B, WASL, INHBA, ZDHHC17, CNTLN, ARL5B, LYVE1, ZDHHC21, STEAP4, GLS, LRRK2, CLK4, KCNK2, RBM14, PURB, USP47, TEX9, SNX22, DTNA, ZEB1, NME7, CLDN1, ZNF24, EPB41L2, CLIC4, PHLDA2, ZBTB6, TRIM23, CERS6, SRSF11, RBMS3, PHF20L1, SNRPN, CCDC6, SREK1, PPP1R9A, SGCB, RASEF, DNAJC3, LONRF3, PTP4A1, FAR1, MISO1, EPHA5, ARG2, PTAR1, SLC16A9, NEBL, CCND1, RC3H2, EIF2S3, PLOD2, PEG10, ST6GALNAC3, FLRT3, NRCAM, ZYG11B, PPIG, NEMF, RAB12, RNF19A, CTNNA1, MFSD6, HHIPL2, TNFRSF12A, SEC63, STK38L, EFNA5, TUSC3, ALKAL2, RAB2A, CD164, PLN, CEACAM6, MAVS, SNX13, OXR1, ADK, EXOC6, TPR, ETNK1, MBIP, UTRN, PTPN4, SLC5A3, PTPN14, JCAD, CTDSPL2, ZCCHC12, GABARAPL1, CDC42BPA, RPRD1A, FOXC2, MMRN1, PIK3C2A, S100A2, ZFR, NRG1, EPRS1, ARHGAP18, LRRN1, CLIP1, CPD, PNPLA8, IL33R, KLF9, CD109, AP2B1, WWC2, YAP1, PCLO, TMT1B, GLIS3, PIK3CB, SMARCA1, DDX6, CADM1, PDE1A, CELF1, EXT1, RORA, PTPN11, AFF4, THAP5, CFLAR, TASOR2, LRP4, FN1, RC3H1, ISM1, CAB39, PTPRG, LRATD1, RDX, IL6ST, MACC1, SMG1, TEAD1, AAGAB, TENM1, NRP2, PWWP3B, RPL37, HNRNPR, STX3, SFRP1, TMEM64, JAG1, ITGB8, NAB1, GASK1B, HTATSF1, PRPS1, POSTN, TNIK, FER, PIK3R1, ZNF273, SPATA6, PGRMC2, DHX9, MFSD2A, DCBLD2, ING3, NPR3, FKBP5, TPD52L1, GPATCH2, TNPO1, SLC39A9, NEDD9, LPP, RPS26, ZMYND11, PHACTR2, MAN1A2, IQGAP1, QPCT, PSME4, TBL1XR1, ACTR2, FAM169A, CAMSAP2, SPOCK1, ZNF567, ETS1, LIN7C, NTM, CRYBG3, CTHRC1, SUPT16H, MATR3, TMEM100, SLC39A14, PKP4, COL8A1, COL12A1, PRKAA2, PPM1L, PCGF3, HSP90AB1, TAP2, SAMD4A, SCN3A, GSPT1, RGS5, MGAT4C, GXYLT2, MKLN1, TCAF1, MIGA1, GALNT3, EPHA4, POLK, NMNAT2, MIER3, SRSF4, SKIC3, CCND2, PAWR, ZNF404, EPHA3, TGFA, GABRB3, MAP4K5, SMAD5, TMEFF1, RNF180, EHBP1, TFPI, UHMK1, FARP1, SCARB2, HIVEP2, TTC3, ITPRIPL2, ALDH3A2, HPGD, RAB21, SMARCA2, ANKRD12, EZR, WWTR1, CSNK1A1, GPAM, NIPAL1, DIO2, HSPH1, PTPN12, CST6, SLC44A1, FBXO28, DSC2, DLG1, CALCRL, ESCO1, SPRED1, NBEA, SMC3, SOS2, MPP7, TNKS2, ITGB1, ARSD, SORT1, ARFIP1, SRGAP1, TMED7, GCLM, NMU, PDK4, CHM, G2E3, NQO1, AKAP13, KLF3, AP1S3, EDNRA, SPAG9, SMURF2, ZNF493, AQP4, HYCC2, ANO1, FSD1L, SPTLC1, SGMS2, FBXL4, KRT80, CDH1, LONRF2, ADAM9, LMAN1, CDC50A, CSRNP3, PHF3, GRHL1, MUC15, UBE2W, SENP6, ZNF644, PROSER2, FRMD3, ATP13A3, SLMAP, CNN3, GABBR2, SPTSSA, ITGA1, EXOC5, SPTBN1, NPNT, BCLAF1, DDX3X, FNDC3A, PEX13, MAP9, TAF9B, KIF5B, FYN, LRAT, CEP70, SEC22C, RANBP2, ITGB3, STON2, EML2, EFCAB13, MTUS1, N4BP2L2, MAOA, PDGFD, PDE4DIP, PCDH7, PIP5K1A, CD36, RIF1, KCNJ16, LRRC58, CDC5L, SINHCAF
Column: bjc2014665x7.xls-N0vsN1_NORMALTHYROID_UpInN1-SYMBOL
Caption: Click here for additional data file

Paper: PMC4430711
